Paper: PMC12044869
Gene lists read by software from the paper's tables and supplementary files (Rummagene). Names were converted to human gene symbols, whatever the organism studied; row order is not kept.

Column: 13287_2025_Article_4321.nxml-Table_2-Gene
Genes (10): IDO1, HGF, VEGFA, TLR4, TLR6, IL10, CCL18, CXCR5, GAPDH, TLR2
